Source: Rummagene, which extracts columns of genes from supplementary tables. Genes are given as human symbols even where the study used another organism, and not in the table's order.

Genes (7): ATP2B1, CASZ1, ENPEP, FGF5, NPR3, OCA2, TBX3
Column: v1.xml-Table_2-Nearby_Gene_s

Paper: PMC3158568
